Gene lists read by software from the paper's tables and supplementary files (Rummagene). Names were converted to human gene symbols, whatever the organism studied; row order is not kept.

Genes (7): ZMIZ1, FGFR2, PBX1, BABAM1, LSP1, RNF146, SLC4A7
Column: srep02256-s1.pdf-1-geneLis_t
Caption: Supplementary InformationSupplementary Info

Genes (6): TMEM106C, ACOX1, TBL2, SP110, PPL, ZBTB45
Column: srep02256.pdf-4-Unnamed_0

Genes (45): ZSWIM3, HNRNPR, SLC17A5, TRAPPC9, MGST2, SYNE2, PRB4, VPS13B, SLC5A8, MAD2L1BP, NHLRC2, CCDC25, ZNF100, LAMA3, MRPS15, MICU2, METAP1, PDE4DIP, ABCA10, PKD1L2, MADD, DCANP1, MAGEB16, FCGR2A, PELI3, PRM3, EME1, DCAF11, CARM1, MTA2, LAIR2, EGFL6, GAB4, IL17RB, SKIC2, RHBDD3, GET4, ERV3-1, SMARCA5, TMEM134, CABIN1, CMYA5, CANX, ZNFX1, ANKS1A
Column: srep02256.pdf-5-Table_3_Deleterious_mutations_identified_among_the_17_Breast_Cancer_Samples; srep02256.nxml--Gene
Caption: were different nonsense SNPs and 16 were INDELs leading to a stop codon generation (**Table 3**)  Deleterious mutations identified among the 17 Breast Cancer SamplesABCA10C17orf77C5orf20CARM1CCDC25DCAF11EFHA1EGFL6ERV3-1EXOC7,ZACNFCGR2AGAB4GET4HNRNPRIL17RBLAIR2LOC1009964MAD2L1BPMADDMAGEB16METAP1MTA2NHLRC2PDE4DIPPELI3PKD1L2PRB4PRM3RHBDD3SKIV2LSYNE2TMEM134VPS13BZSWIM3ANKS1ACABIN1CANXCMYA5EME1LAMA3MGST2MRPS15SLC17A5SLC5A8SMARCA5TRAPPC9ZNF100ZNFX1

Genes (50): KIF20B, DSG2, NLRP2, THUMPD3, PHF3, DDX18, KIAA1755, SHARPIN, TMEM106C, RMP64, LAMC2, TXNDC5, TBL2, EML4, LAPTM5, MCOLN1, ANTXR1, AP1M2, CNOT12, SP110, HLA-DRB5, H1-5, PLSCR1, IMPACT, WDR55, PLEC, KIAA0232, SEC63, DDRGK1, XPO5, PJA1, GEMIN4, IGFBP7, PRCP, QRSL1, ZNF880, ZBTB45, RRS1, ERBIN, ACOX1, LY75, PPL, PTPN12, HOOK2, JRK, MXRA5, AKAP9, GLB1, PARP14, REV3L
Column: srep02256.nxml--Unnamed_0

Paper: PMC3722564
